Source: Rummagene, which extracts columns of genes from supplementary tables. Genes are given as human symbols even where the study used another organism, and not in the table's order.

Genes (53): OPTN, DNAJC10, ITGB5, ZDHHC7, IK, MAPDA, LMAN2L, HNRNPA1, PSPC1, FRAT2, NUDCD2, BCLAF1, IKZF5, CWF19L1, GOT1, SRSF1, CNOT8, MPG, ABCB7, RAB11FIP5, DENND6B, SEC24D, POLD1, NDUFA2, SF1, EBP, LARS1, HSPA9, KDELR2, NCEH1, SNAP25, CHUK, AHNAK, ZBTB11, MKI67, SLN, GNA12, NUDT21, PCOLCE2, CR1, FARSA, MATR3, CLEC9A, LPP, DDX39A, SNX6, SERBP1, KDM2B, MYBL1, DCBLD2, NGDN, ILF2, CENPU
Column: ECAM2013-341724.nxml--Gene_symbol
Caption: correlations. The genes fulfilling these criteria are shown in Table 3 (for hopeaphenol) and **Table 4**  Genes identified by standard or reverse COMPARE analyses, whose mRNA expression in a panel of 60 cell lines correlated with IC50 values for deoxynarciclasineSNAP25OPTNFAM116BZDHHC7CLEC9ASNX6RAB11FIP5NTAN 1DNAJC10PCOLCE2LMAN2LNGDNSEC24DKDELR2GNA12MYBL1LPPITGB5DCBLD2NCEH1AHNAKADALMPGCR1ILF2NDUFA2HNRNPA1CWF19L1BCLAF1LARSFRAT2IKSLNANKHD2SFRS28SFRS1FARSAMKI67MATR3PSPC1ZBTB11MLF1IPNUDT21DDX39NDUGB8CHUKPOLD1SERBP1CNOT8GOT1NUDCD2HSPA9IKZF5SF1KDM2BEBPABCB7

Genes (36): CR1, CLEC9A, PCOLCE2, ZDHHC7, DENND6B, DNAJC10, SLN, GNA12, SEC24D, FARSA, MATR3, LMAN2L, DCBLD2, LPP, NGDN, OPTN, SNX6, HNRNPA1, MAPDA, CWF19L1, LARS1, SRSF1, BCLAF1, ITGB5, ILF2, MYBL1, SNAP25, MKI67, NDUFA2, KDELR2, MPG, IK, RAB11FIP5, AHNAK, FRAT2, NCEH1
Column: ECAM2013-341724.pdf-6-Unnamed_1

Genes (13): SERBP1, SF1, GOT1, CHUK, CNOT8, NUDCD2, EBP, HSPA9, KDM2B, ABCB7, IKZF5, POLD1, DDX39A
Column: ECAM2013-341724.pdf-7-NUDT21

Paper: PMC3725712
